Paper: PMC6682615
Gene lists read by software from the paper's tables and supplementary files (Rummagene). Names were converted to human gene symbols, whatever the organism studied; row order is not kept.

Column: Data_Sheet_2.xlsx-Table_S1-Unnamed_7
Caption: validated by focused Ion Proton sequencing, yielding a concordance rate of 100% (74/74 mutations, **Supplementary Table S1**)  Click here for additional data file
Genes (114): DDX43, MPI, PTEN, SNRNP200, SON, VAMP7, KRTAP10-4, CR1, FOXI3, ADAMTS18, KCTD11, DOP1B, AR, MYOCD, PARP10, MAN2B1, TTBK1, DNAH14, CSN1S1, CHD6, ADAMTS3, F8, TMPRSS9, BICC1, ATP2A3, BMPR1A, GSG1L2, UVRAG, PHF3, ERCC6, ABCC1, COL12A1, TKTL2, LRRC3, CNGB1, DOCK10, RTL5, SCN10A, RBMX, TTN, PARP6, UNC119B, LRIG1, CDO1, DMRTA1, HSPG2, TP53, GANC, LRRN2, SIGLEC10, NBAS, HLA-DRB1, AJM1, MINAR1, CHCT1, CFAP74, POTEE, MATCAP1, CACNB4, DNAH3, PTH2R, ASXL2, OR6B2, BEGAIN, CUBN, DNAH5, PLCH2, IDH1, EXT2, N4BP2L2, ITPRIPL2, PROC, C4orf17, GABRB3, OR8U3, IL20, MYPN, OR10S1, KLF16, ZNF213, GLRA1, HIVEP2, SRPK2, ZSWIM2, OSTM1, KIAA0825, TRIM66, FRMPD1, SLC6A17, RELN, TSC2, ATF5, CLUH, ZNF45, SGO2, ETV1, ANKRD34A, NHSL2, UTP14A, POLR1E, PRSS1, DIP2B, INPP5F, FCRL3, FGD2, KIF27, ZNF420, PPBP, MECOM, PRDM8, EXOC7, POM121L2, NOS2, SCN11A
